Paper: PMC11704194 (part 1 of 6)
Gene lists read by software from the paper's tables and supplementary files (Rummagene). Names were converted to human gene symbols, whatever the organism studied; row order is not kept.

Column: 41421_2024_742_MOESM1_ESM.xlsx-Supplenebtary_Table_1b-Hugo_Symbol
Genes (13): ACVR2A, APC, ARID1A, ARID2, ATM, CTNNB1, CTNND1, ELF3, KRAS, PBRM1, SMAD4, SOX9, TP53

Column: 41421_2024_742_MOESM1_ESM.xlsx-Supplenebtary_Table_1b-Entrez_Gene_Id
Genes (14): ACVR2A, APC, ARID1A, ARID2, ATM, CTNNB1, CTNND1, ELF3, KRAS, MAGEA12, PBRM1, SMAD4, SOX9, TP53

Column: 41421_2024_742_MOESM2_ESM.xlsx-Supplenebtary_Table_2c-12q15
Genes (7): CPM, CPSF6, MDM2, NUP107, RAP1B, SAXO6, SLC35E3

Column: 41421_2024_742_MOESM2_ESM.xlsx-Supplenebtary_Table_2c-1p34_2
Genes (57): AIRIM, AKIRIN1, BMP8A, BMP8B, C1orf122, CAP1, CDCA8, CITED4, COL9A2, CTPS1, EDN2, EPHA10, EXO5, FHL3, FOXJ3, GJA9, GUCA2A, GUCA2B, HEYL, HIVEP3, HPCAL4, INPP5B, KCNQ4, MACF1, MANEAL, MFSD2A, MTF1, MYCBP, MYCL, NDUFS5, NFYC, NT5C1A, OXCT2, PABPC4, POU3F1, PPCS, PPIE, PPT1, RHBDL2, RIMKLA, RIMS3, RLF, RRAGC, RSPO1, SCMH1, SF3A3, SLFNL1, SMAP2, TMCO2, TRIT1, UTP11, YRDC, ZFP69, ZFP69B, ZMPSTE24, ZMYND12, ZNF684

Column: 41421_2024_742_MOESM2_ESM.xlsx-Supplenebtary_Table_2c-7q22_1
Genes (6): POLR2J2, POLR2J3, RASA4, SPDYE2, SPDYE2B, UPK3BL1

Column: 41421_2024_742_MOESM2_ESM.xlsx-Supplenebtary_Table_2c-9p13_3
Genes (23): ARHGEF39, CA9, CCDC107, CD72, CIMIP2B, CREB3, FAM221B, GBA2, HINT2, HRCT1, MSMP, NPR2, OR13J1, OR2S2, RGP1, RUSC2, SIT1, SPAG8, TESK1, TLN1, TMEM8B, TPM2, UNC13B

Column: 41421_2024_742_MOESM2_ESM.xlsx-Supplenebtary_Table_2c-19q13_2
Genes (12): GMFG, IFNL1, IFNL2, IFNL3, LRFN1, MED29, NCCRP1, PAF1, PLEKHG2, SAMD4B, SYCN, ZFP36

Column: 41421_2024_742_MOESM2_ESM.xlsx-Supplenebtary_Table_2c-19q12
Genes (8): C19orf12, CCNE1, PLEKHF1, POP4, UQCRFS1, URI1, VSTM2B, ZNF536

Column: 41421_2024_742_MOESM2_ESM.xlsx-Supplenebtary_Table_2c-7q21_2
Genes (9): CDK6, FAM133B, GATAD1, HEPACAM2, PEX1, RBM48, SAMD9, SAMD9L, VPS50

Column: 41421_2024_742_MOESM2_ESM.xlsx-Supplenebtary_Table_2c-8q24_21
Genes (164): AARD, ADCK5, ADCY8, ADGRB1, AGO2, ANXA13, ARC, ARHGAP39, ASAP1, ATAD2, BOP1, C8orf33, C8orf76, C8orf82, CATSPERQ, CCDC166, CCN4, CHRAC1, COL14A1, COL22A1, COLEC10, COMMD5, CPSF1, CSMD3, CYC1, CYP11B1, CYP11B2, CYRIB, DENND3, DEPTOR, DERL1, DGAT1, DNAAF11, DSCC1, EEF1D, EFR3A, EIF3H, ENPP2, EPPK1, EXOSC4, EXT1, FAM135B, FAM91A1, FBXL6, FBXO32, FER1L6, FOXH1, GFUS, GLI4, GML, GPAA1, GPIHBP1, GPR20, GPT, GRINA, GSDMC, GSDMD, HAS2, HGH1, HHLA1, HSF1, JRK, KCNK9, KCNQ3, KHDRBS3, KIFC2, KLHL38, LRATD2, LRRC14, LRRC24, LY6D, LY6E, LY6H, LY6K, LYNX1, LYPD2, MAF1, MAFA, MAL2, MAPK15, MED30, MROH1, MROH6, MRPL13, MTBP, MTSS1, MYC, NAPRT, NDRG1, NDUFB9, NRBP2, NSMCE2, NTAQ1, OC90, OPLAH, PARP10, PHF20L1, PLEC, POU5F1B, PPP1R16A, PSCA, PTK2, PTP4A3, PUF60, PYCR3, RAD21, RECQL4, RHPN1, RNF139, RPL8, SACK1A, SACK1H, SAMD12, SCRIB, SCRT1, SCX, SHARPIN, SLA, SLC30A8, SLC33A2, SLC39A4, SLC45A4, SLC52A2, SLURP1, SNTB1, SPATC1, SQLE, ST3GAL1, TAF2, TATDN1, TBC1D31, TG, THEM6, TIGD5, TMEM65, TMEM71, TNFRSF11B, TONSL, TOP1MT, TRAPPC9, TRIB1, TRPS1, TSNARE1, TYW2, UTP23, VPS28, WASHC5, WDR97, ZC3H3, ZFAT, ZFP41, ZFTRAF1, ZHX1, ZHX2, ZNF16, ZNF250, ZNF251, ZNF34, ZNF517, ZNF572, ZNF623, ZNF696, ZNF7, ZNF707

Column: 41421_2024_742_MOESM2_ESM.xlsx-Supplenebtary_Table_2c-3q26_2
Genes (60): ACTRT3, ARL14, B3GALNT1, BCHE, C3orf80, CLDN11, ECT2, EIF5A2, FNDC3B, GFM1, GHSR, GOLIM4, GPR160, IFT80, IL12A, IQCJ, IQCJ-SCHIP1, KCNMB2, KPNA4, LRRC31, LRRC34, LRRIQ4, LXN, MECOM, MFSD1, MLF1, MYNN, NAALADL2, NCEH1, NLGN1, NMD3, OTOL1, PDCD10, PHC3, PLD1, PPM1L, PRKCI, RARRES1, RPL22L1, RSRC1, SAMD7, SCHIP1, SEC62, SERPINI1, SERPINI2, SI, SKIL, SLC2A2, SLC7A14, SLITRK3, SMC4, SPATA16, SPTSSB, TBL1XR1, TMEM212, TNFSF10, TNIK, TRIM59, WDR49, ZBBX

Column: 41421_2024_742_MOESM2_ESM.xlsx-Supplenebtary_Table_2c-19q13_42_1
Genes (5): KIR2DL1, KIR2DL3, KIR2DL4, KIR3DL1, KIR3DL3

Column: 41421_2024_742_MOESM2_ESM.xlsx-Supplenebtary_Table_2c-19q13_32
Genes (76): AP2S1, APOC1, APOC2, APOC4, APOE, ARHGAP35, BCAM, BCL3, BLOC1S3, CALM3, CBLC, CCDC61, CCDC8, CEACAM16, CEACAM19, CEACAM20, CKM, CLASRP, CLPTM1, DACT3, DMPK, DMWD, EML2, ERCC1, ERCC2, EXOC3L2, FBXO46, FKRP, FOSB, FOXA3, GEMIN7, GIPR, GNG8, GPR4, HIF3A, IGFL1, IGFL2, IGFL3, IGFL4, IGSF23, IRF2BP1, KLC3, MARK4, MYPOP, NANOS2, NECTIN2, NKPD1, NOVA2, OPA3, PGLYRP1, PNMA8A, PNMA8B, POLR1G, PPM1N, PPP1R13L, PPP1R37, PPP5C, PRKD2, PTGIR, PVR, QPCTL, RELB, RSPH6A, RTN2, SIX5, SLC1A5, SNRPD2, STRN4, SYMPK, TOMM40, TRAPPC6A, VASP, ZNF180, ZNF229, ZNF285, ZNF296

Column: 41421_2024_742_MOESM2_ESM.xlsx-Supplenebtary_Table_2c-3p25_3
Genes (21): ARPC4, ARPC4-TTLL3, ATP2B2, BRK1, CIDEC, CRELD1, EMC3, FANCD2, FANCD2OS, GHRL, IL17RC, IL17RE, IRAK2, JAGN1, PRRT3, RPUSD3, SEC13, TADA3, TATDN2, TTLL3, VHL

Column: 41421_2024_742_MOESM2_ESM.xlsx-Supplenebtary_Table_2c-12q21_1
Genes (6): FAABTP, LGR5, RAB21, TBC1D15, THAP2, ZFC3H1

Column: 41421_2024_742_MOESM2_ESM.xlsx-Supplenebtary_Table_2c-1p36_21
Genes (5): HNRNPCL1, PRAMEF1, PRAMEF11, PRAMEF2, PRAMEF4

Column: 41421_2024_742_MOESM2_ESM.xlsx-Supplenebtary_Table_2c-11q13_2
Genes (5): ANKRD13D, GRK2, KDM2A, POLD4, SSH3

Column: 41421_2024_742_MOESM2_ESM.xlsx-Supplenebtary_Table_2c-12p12_1
Genes (5): DNAI7, ETFRF1, IRAG2, KRAS, LMNTD1

Column: 41421_2024_742_MOESM2_ESM.xlsx-Supplenebtary_Table_2c-20q13_12
Genes (55): ADA, CCN5, CHD6, DBNDD2, EMILIN3, EPPIN, EPPIN-WFDC6, FITM2, GDAP1L1, GTSF1L, HNF4A, IFT52, JPH2, KCNK15, KCNS1, L3MBTL1, LPIN3, MATN4, MYBL2, OSER1, PABPC1L, PI3, PIGT, PKIG, PTPRT, R3HDML, RBPJL, RIMS4, SDC4, SEMG1, SEMG2, SERINC3, SGK2, SLPI, SPINT3, SPINT4, SRSF6, STK4, SYS1, TOMM34, TOX2, TP53TG5, TTPAL, WFDC10A, WFDC10B, WFDC11, WFDC12, WFDC13, WFDC2, WFDC3, WFDC5, WFDC6, WFDC8, WFDC9, YWHAB

Column: 41421_2024_742_MOESM2_ESM.xlsx-Supplenebtary_Table_2c-4p16_3
Genes (36): ASPNAT, ATP5ME, CPLX1, CTBP1, DGKQ, FAM53A, FGFR3, FGFRL1, GAK, HAUS3, IDUA, LETM1, MAEA, MXD4, MYL5, NELFA, NICOL1, NSD2, PCGF3, PDE6B, PIGG, POLN, RNF212, SLBP, SLC26A1, SLC49A3, SPON2, TACC3, TMEM129, TMEM175, UVSSA, ZNF141, ZNF595, ZNF718, ZNF721, ZNF732

Column: 41421_2024_742_MOESM2_ESM.xlsx-Supplenebtary_Table_2c-11q12_2
Genes (15): BEST1, FADS1, FADS2, FADS3, FEN1, FTH1, INCENP, MYRF, RAB3IL1, SCGB1D1, SCGB1D2, SCGB1D4, SCGB2A1, SCGB2A2, TMEM258

Column: 41421_2024_742_MOESM2_ESM.xlsx-Supplenebtary_Table_2c-12p13_33_1
Genes (10): ADIPOR2, B4GALNT3, CCDC77, ERC1, FBXL14, KDM5A, NINJ2, RAD52, WNK1, WNT5B

Column: 41421_2024_742_MOESM2_ESM.xlsx-Supplenebtary_Table_2c-11q14_1
Genes (68): AAMDC, ACER3, ALG8, AQP11, ARAP1, ARHGEF17, ARRB1, ATG16L2, B3GNT6, C2CD3, CAPN5, CHRDL2, CLNS1A, COA4, DGAT2, DNAJB13, EMSY, FAM168A, FCHSD2, GAB2, GDPD4, GDPD5, INTS4, KCNE3, KCTD14, KCTD21, KLHL35, LIPT2, LRRC32, MAP6, MOGAT2, MRPL48, MYO7A, NARS2, NDUFC2, NDUFC2-KCTD14, NEU3, OMP, OR2AT4, P2RY2, P2RY6, P4HA3, PAAF1, PAK1, PDE2A, PGM2L1, PLEKHB1, POLD3, PPME1, RAB6A, RELT, RNF169, RPS3, RSF1, SERPINH1, SLCO2B1, SPCS2, STARD10, TENM4, THAP12, THRSP, TSKU, UCP2, UCP3, USP35, UVRAG, WNT11, XRRA1

Column: 41421_2024_742_MOESM2_ESM.xlsx-Supplenebtary_Table_2c-5q33_3
Genes (429): ABLIM3, ACSL6, ADAM19, ADAMTS2, ADRA1B, ADRB2, AFAP1L1, AFF4, ANKHD1, ANKHD1-EIF4EBP3, ANXA6, APBB3, ARAP3, ARHGAP26, ARHGEF37, ARL10, ARSI, ATOX1, ATP10B, ATP6V0E1, B4GALT7, BNIP1, BOD1, BRD8, BTNL3, BTNL8, BTNL9, C1QTNF2, C5orf15, C5orf24, C5orf46, C5orf47, C5orf52, C5orf58, CAMK2A, CAMLG, CANX, CATSPER3, CBY3, CCDC69, CCNG1, CCNI2, CCNJL, CD14, CD74, CDC23, CDC25C, CDHR2, CDKL3, CDX1, CLINT1, CLK4, CLTB, CNOT6, CNOT8, COL23A1, CPEB4, CPLX2, CREBRF, CSF1R, CSF2, CSNK1A1, CTNNA1, CXCL14, CXXC5, CYFIP2, CYSTM1, DBN1, DCANP1, DCTN4, DDX41, DDX46, DELE1, DIAPH1, DNAJC18, DND1, DOCK2, DOK3, DPYSL3, DRD1, DUSP1, EBF1, ECSCR, EFCAB9, EGR1, EIF4E1B, EIF4EBP3, ERGIC1, ETF1, F12, FABP6, FAF2, FAM114A2, FAM13B, FAM153A, FAM193B, FAM53C, FAT2, FAXDC2, FBLL1, FBXO38, FBXW11, FCHSD1, FGF1, FGF18, FGFR4, FLT4, FNDC9, FOXI1, FSTL4, G3BP1, GABRA1, GABRA6, GABRB2, GABRG2, GABRP, GALNT10, GARIN3, GDF9, GEMIN5, GFPT2, GFRA3, GLRA1, GM2A, GMCL2, GNPDA1, GPR151, GPRIN1, GPX3, GRIA1, GRK6, GRM6, GRPEL2, GRXCR2, HAND1, HARS1, HARS2, HAVCR1, HAVCR2, HBEGF, HDAC3, HIGD2A, HK3, HMGXB3, HMHB1, HMMR, HNRNPA0, HNRNPAB, HNRNPH1, HRH2, HSPA4, HSPA9, HTR4, IGIP, IK, IL12B, IL13, IL17B, IL3, IL4, IL5, IL9, INSYN2B, IRF1, IRGM, ITK, JADE2, JAKMIP2, KCNIP1, KCNMB1, KCTD16, KDM3B, KIAA1191, KIF20A, KIF3A, KIF4B, KLHL3, LARP1, LARS1, LCP2, LEAP2, LECT2, LMAN2, LRRTM2, LSM11, LTC4S, MACROH2A1, MAML1, MAPK9, MAT2B, MATR3, MED7, MFAP3, MGAT1, MGAT4B, MRNIP, MRPL22, MSX2, MXD3, MYOT, MYOZ3, MZB1, N4BP3, NDFIP1, NDST1, NDUFA2, NEURL1B, NEUROG1, NHP2, NIPAL4, NKX2-5, NME5, NMUR2, NOP16, NPM1, NR3C1, NRG2, NSD1, NSG2, NUDCD2, OR2V2, OR2Y1, OR4F16, OR4F29, OR4F3, P4HA2, PAIP2, PANK3, PCBD2, PCDH1, PCDH12, PCDHA1, PCDHA10, PCDHA11, PCDHA12, PCDHA13, PCDHA2, PCDHA3, PCDHA4, PCDHA5, PCDHA6, PCDHA7, PCDHA8, PCDHA9, PCDHAC1, PCDHAC2, PCDHB1, PCDHB10, PCDHB11, PCDHB12, PCDHB13, PCDHB14, PCDHB15, PCDHB16, PCDHB2, PCDHB3, PCDHB4, PCDHB5, PCDHB6, PCDHB7, PCDHB8, PCDHB9, PCDHGA1, PCDHGA10, PCDHGA11, PCDHGA12, PCDHGA2, PCDHGA3, PCDHGA4, PCDHGA5, PCDHGA6, PCDHGA7, PCDHGA8, PCDHGA9, PCDHGB1, PCDHGB2, PCDHGB3, PCDHGB4, PCDHGB5, PCDHGB6, PCDHGB7, PCDHGC3, PCDHGC4, PCDHGC5, PCYOX1L, PDE6A, PDGFRB, PDLIM4, PDLIM7, PFDN1, PFN3, PHYKPL, PITX1, PKD2L2, PLAC8L1, POU4F3, PPARGC1B, PPP1R2B, PPP2CA, PPP2R2B, PRELID1, PRELID2, PROB1, PROP1, PRR7, PSD2, PTTG1, PURA, PWWP2A, RAB24, RACK1, RAD50, RANBP17, RARS1, RASGEF1C, RBM22, RBM27, REEP2, RELL2, RGS14, RMND5B, RNF130, RNF14, RNF145, RNF44, RPL26L1, RPS14, RUFY1, SAP30L, SAR1B, SCGB3A1, SCGB3A2, SEC24A, SFXN1, SGCD, SH3PXD2B, SH3RF2, SH3TC2, SHROOM1, SIL1, SIMC1, SKP1, SLC22A4, SLC22A5, SLC23A1, SLC25A2, SLC25A48, SLC26A2, SLC34A1, SLC35A4, SLC36A1, SLC36A2, SLC36A3, SLC4A9, SLC6A7, SLIT3, SLU7, SMAD5, SMIM3, SNCB, SOWAHA, SOX30, SPARC, SPATA24, SPDL1, SPINK1, SPINK13, SPINK14, SPINK5, SPINK6, SPINK7, SPINK9, SPOCK1, SPRY4, SQSTM1, SRA1, STC2, STING1, STK10, STK32A, SYNPO, TAF7, TBC1D9B, TCERG1, TCF7, TCOF1, TENM2, TGFBI, THG1L, THOC3, TIFAB, TIGD6, TIMD4, TLX3, TMCO6, TMED9, TNIP1, TRIM41, TRIM52, TRIM7, TRPC7, TSPAN17, TTC1, TXNDC15, UBE2B, UBE2D2, UBLCP1, UBTD2, UIMC1, UNC5A, UQCRQ, VDAC1, WDR55, WNT8A, WWC1, XTBD1, YIPF5, ZBED8, ZCCHC10, ZFP2, ZFP62, ZMAT2, ZNF300, ZNF346, ZNF354A, ZNF354B, ZNF354C, ZNF454, ZNF879

Column: 41421_2024_742_MOESM2_ESM.xlsx-Supplenebtary_Table_2d-8p23_1
Genes (12): DEFB103A, DEFB103B, DEFB104A, DEFB104B, DEFB105A, DEFB105B, DEFB106A, DEFB106B, DEFB107A, DEFB107B, DEFB4B, SPAG11B

Column: 41421_2024_742_MOESM2_ESM.xlsx-Supplenebtary_Table_2d-1p36_21
Genes (6): HNRNPCL1, PRAMEF10, PRAMEF2, PRAMEF4, PRAMEF7, PRAMEF8

Column: 41421_2024_742_MOESM2_ESM.xlsx-Supplenebtary_Table_2d-1q21_2
Genes (4): NBPF14, PPIAL4A, PPIAL4D, PPIAL4F

Column: 41421_2024_742_MOESM2_ESM.xlsx-Supplenebtary_Table_2d-9q34_3
Genes (10): ABCA2, CLIC3, DPP7, ENTPD2, FUT7, MAN1B1, NPDC1, PAXX, SAPCD2, UAP1L1

Column: 41421_2024_742_MOESM2_ESM.xlsx-Supplenebtary_Table_2d-11p11_12
Genes (503): AAMDC, ACER3, ACTN3, ACY3, AHNAK, AIP, ALDH3B1, ALDH3B2, ALG8, ANAPC15, ANKRD13D, ANKRD42, ANO1, APLNR, AQP11, ARAP1, ARHGEF17, ARL2, ARRB1, ASRGL1, ATG16L2, ATG2A, ATL3, B3GAT3, B3GNT6, BAD, BANF1, BATF2, BBS1, BEST1, BRMS1, BSCL2, BTBD18, C11orf24, C11orf68, C11orf86, C2CD3, CABP2, CABP4, CAPN1, CAPN5, CARNS1, CATSPER1, CATSPERZ, CCDC81, CCDC83, CCDC85B, CCDC86, CCDC87, CCDC88B, CCDC89, CCDC90B, CCND1, CCS, CD248, CD5, CD6, CDC42BPG, CDC42EP2, CDCA5, CDK2AP2, CFL1, CHKA, CHRDL2, CHRM1, CLCF1, CLNS1A, CLP1, CLPB, CNIH2, CNOT12, CNTF, COA4, CORO1B, COX8A, CPSF7, CPT1A, CREBZF, CSKMT, CST6, CTNND1, CTSC, CTSF, CTSW, CTTN, CYB561A3, DAGLA, DDB1, DDIAS, DEFB108B, DGAT2, DHCR7, DLG2, DNAJB13, DNAJC4, DPF2, DPP3, DRAP1, DTX4, EED, EEF1G, EFEMP2, EHBP1L1, EHD1, EIF1AD, EML3, EMSY, ESRRA, FADD, FADS1, FADS2, FADS3, FAM111A, FAM111B, FAM168A, FAM181B, FAM89B, FAU, FCHSD2, FEN1, FERMT3, FGF19, FGF3, FGF4, FIBP, FKBP2, FLRT1, FOLH1, FOLR1, FOLR2, FOLR3, FOSL1, FRMD8, FTH1, FZD4, GAB2, GAL, GAL3ST3, GANAB, GDPD4, GDPD5, GLYAT, GLYATL1, GLYATL2, GNG3, GPHA2, GPR137, GPR152, GRK2, GRM5, GSTP1, HIKESHI, HNRNPUL2, IGHMBP2, IL18BP, INCENP, INPPL1, INTS4, INTS5, KAT5, KCNE3, KCNK4, KCNK7, KCTD14, KCTD21, KDM2A, KLC2, KLHL35, KMT5B, KRTAP5-10, KRTAP5-11, KRTAP5-7, KRTAP5-8, KRTAP5-9, LAMTOR1, LGALS12, LIPT2, LPXN, LRFN4, LRP5, LRRC10B, LRRC32, LRRC55, LRRN4CL, LRTOMT, LTBP3, LTO1, MACROD1, MAJIN, MAP3K11, MAP4K2, MAP6, MARK2, ME3, MED19, MEN1, MOGAT2, MPEG1, MRGPRD, MRGPRF, MRPL11, MRPL16, MRPL21, MRPL48, MRPL49, MS4A1, MS4A10, MS4A12, MS4A13, MS4A14, MS4A15, MS4A2, MS4A3, MS4A4A, MS4A5, MS4A6A, MS4A6E, MS4A7, MS4A8, MTA2, MUS81, MYEOV, MYO7A, MYRF, NAA40, NAALADL1, NADSYN1, NARS2, NDUFC2, NDUFC2-KCTD14, NDUFS8, NDUFV1, NEU3, NOX4, NPAS4, NRXN2, NUDT22, NUDT8, NUMA1, NXF1, OMP, OOSP2, OR10AG1, OR10Q1, OR10V1, OR10W1, OR1S1, OR1S2, OR2AT4, OR4A15, OR4A16, OR4A5, OR4C11, OR4C12, OR4C13, OR4C15, OR4C16, OR4C46, OR4C6, OR4D10, OR4D11, OR4D6, OR4D9, OR4P4, OR4S2, OR5A1, OR5A2, OR5AK2, OR5AN1, OR5AP2, OR5AR1, OR5AS1, OR5B12, OR5B17, OR5B2, OR5B21, OR5B3, OR5D13, OR5D14, OR5D16, OR5D18, OR5F1, OR5I1, OR5J2, OR5L1, OR5L2, OR5M1, OR5M10, OR5M11, OR5M3, OR5M8, OR5M9, OR5T1, OR5T2, OR5T3, OR5W2, OR6Q1, OR8H1, OR8H2, OR8H3, OR8I2, OR8J1, OR8J3, OR8K1, OR8K3, OR8K5, OR8U1, OR8U3, OR8U8, OR9G1, OR9G4, OR9G9, OR9I1, OR9Q1, OR9Q2, OSBP, OTUB1, OVOL1, P2RX3, P2RY2, P2RY6, P4HA3, PAAF1, PACS1, PAK1, PATL1, PC, PCF11, PCNX3, PDE2A, PELI3, PGA3, PGA4, PGA5, PGM2L1, PHOX2A, PICALM, PITPNM1, PLAAT2, PLAAT3, PLAAT4, PLAAT5, PLCB3, PLEKHB1, POLA2, POLD3, POLD4, POLR2G, PPFIA1, PPME1, PPP1CA, PPP1R14B, PPP2R5B, PPP6R3, PRCP, PRDX5, PRG2, PRG3, PRPF19, PRSS23, PTGDR2, PTPRCAP, PYGM, RAB1B, RAB30, RAB38, RAB3IL1, RAB6A, RAD9A, RASGRP2, RBM14, RBM14-RBM4, RBM4, RBM4B, RCE1, RCOR2, RELA, RELT, RHOD, RIN1, RNASEH2C, RNF121, RNF169, ROM1, RPS3, RPS6KA4, RPS6KB2, RSF1, RTN3, RTN4RL2, SAC3D1, SART1, SAXO4, SCGB1A1, SCGB1D1, SCGB1D2, SCGB1D4, SCGB2A1, SCGB2A2, SCYL1, SDHAF2, SELENOH, SERPING1, SERPINH1, SF1, SF3B2, SHANK2, SIPA1, SLC15A3, SLC22A10, SLC22A11, SLC22A12, SLC22A24, SLC22A25, SLC22A6, SLC22A8, SLC22A9, SLC25A45, SLC29A2, SLC3A2, SLC43A1, SLC43A3, SLCO2B1, SMTNL1, SNX15, SNX32, SPCS2, SPDYC, SPINDOC, SPTBN2, SSH3, SSRP1, STARD10, STIP1, STX3, STX5, SYT12, SYT7, SYTL2, SYVN1, TAF6L, TBC1D10C, TBX10, TCIRG1, TCN1, TENM4, TESMIN, THAP12, THRSP, TIGD3, TIMM10, TKFC, TM7SF2, TMEM109, TMEM126A, TMEM126B, TMEM132A, TMEM134, TMEM135, TMEM138, TMEM151A, TMEM179B, TMEM216, TMEM223, TMEM258, TMX2, TOP6BL, TPCN2, TRIM48, TRIM51, TRIM64C, TRMT112, TRPT1, TSGA10IP, TSKU, TTC9C, TUT1, TYR, UBE2L6, UBXN1, UCP2, UCP3, UNC93B1, UQCC3, USP35, UVRAG, VEGFB, VPS37C, VWCE, WDR74, WNT11, XRRA1, YIF1A, YPEL4, ZBTB3, ZDHHC24, ZDHHC5, ZFP91, ZFPL1, ZFTA, ZNHIT2, ZNRD2, ZP1

Column: 41421_2024_742_MOESM2_ESM.xlsx-Supplenebtary_Table_2d-4q35_1
Genes (9): CYP4V2, F11, FAM149A, FAT1, KLKB1, MTNR1A, PDLIM3, SORBS2, TLR3

Column: 41421_2024_742_MOESM2_ESM.xlsx-Supplenebtary_Table_2d-7q22_1
Genes (320): ABCA13, ABCB1, ABCB4, ABHD11, ACHE, ACTL6B, ADAM22, ADCY1, AEBP1, AGFG2, AKAP9, ALKBH4, ANKIB1, AP1S1, AP4M1, ARPC1A, ARPC1B, ASB4, ASL, ASNS, ATP5MF, ATP5MF-PTCD1, AUTS2, AZGP1, BAIAP2L1, BAZ1B, BCL7B, BET1, BHLHA15, BRI3, BUD23, BUD31, C7orf57, CACNA2D1, CALCR, CALN1, CAMK2B, CASD1, CASTOR2, CCDC146, CCL24, CCL26, CCM2, CCT6A, CD36, CDC14C, CDK14, CDK6, CFAP69, CHCHD2, CLDN12, CLDN15, CLDN3, CLDN4, CLIP2, CNPY4, COBL, COL1A2, COL26A1, COPS6, CPSF4, CRCP, CROT, CUX1, CYP3A4, CYP3A43, CYP3A5, CYP3A7, CYP3A7-CYP3A51P, CYP51A1, DBF4, DBNL, DDC, DDX56, DLX5, DLX6, DMTF1, DNAJC30, DTX2, DYNC1I1, EGFR, EIF4H, ELAPOR2, ELN, EPHB4, EPO, ERV3-1, FAM133B, FAM185A, FASTKD4, FBXO24, FGL2, FIGNL1, FIS1, FKBP6, FZD1, FZD9, GAL3ST4, GALNT17, GATAD1, GCK, GIGYF1, GJC3, GNAI1, GNAT3, GNB2, GNG11, GNGT1, GPC2, GRB10, GRM3, GSAP, GTF2I, GTF2IRD1, GTF2IRD2, GTF2IRD2B, GTPBP10, GUSB, H2AZ2, HEPACAM2, HGF, HIP1, HSPB1, HUS1, IFT22, IGFBP1, IGFBP3, IKZF1, KCTD7, KPNA7, KRIT1, LAMTOR4, LANCL2, LAT2, LIMK1, LMTK2, LRCH4, LRRD1, LRWD1, MAGI2, MBLAC1, MCM7, MDH2, MEPCE, METTL27, MLXIPL, MOGAT3, MOSPD3, MRPS17, MTERF1, MUC12, MUC17, MYH16, MYL10, MYL7, MYO1G, NACAD, NAT16, NCF1, NIPSNAP2, NPC1L1, NPTX2, NSUN5, NUDCD3, NYAP1, OCM2, OGDH, OR2AE1, ORAI2, PCLO, PCOLCE, PDAP1, PDK4, PEG10, PEX1, PGAM2, PHKG1, PHTF2, PILRA, PILRB, PKD1L1, PLOD3, POLD2, POLM, POLR2J, POLR2J2, POLR2J3, POM121, POM121C, POM121L12, POMZP3, PON1, PON2, PON3, POP7, POR, PPIA, PPP1R35, PPP1R9A, PRKRIP1, PSPH, PTCD1, PTPN12, PURB, PVRIG, RABGEF1, RAMP3, RASA4, RBM48, RCC1L, RFC2, RHBDD2, RSBN1L, RUNDC3B, SAMD9, SAMD9L, SAP25, SBDS, SDHAF3, SEC61G, SEMA3A, SEMA3C, SEMA3D, SEMA3E, SERPINE1, SGCE, SH2B2, SLC12A9, SLC25A13, SLC25A40, SMURF1, SPACDR, SPDYE2, SPDYE2B, SPDYE3, SPDYE5, SPDYE6, SPDYE8, SPMIP7, SRI, SRRM3, SRRT, SSC4D, STAG3, STEAP1, STEAP2, STEAP4, STX1A, STYXL1, SUMF2, SUN3, TAC1, TAF6, TBL2, TECPR1, TEX47, TFPI2, TFR2, TMED4, TMEM120A, TMEM130, TMEM243, TMEM248, TMEM270, TMEM60, TNS3, TPST1, TRAPPC14, TRIM4, TRIM50, TRIM56, TRIM73, TRIM74, TRIP6, TRRAP, TSC22D4, TYW1, TYW1B, UFSP1, UPK3B, UPK3BL1, UPP1, VGF, VKORC1L1, VOPP1, VPS37D, VPS50, VSTM2A, VWC2, YKT6, YWHAG, ZAN, ZBED8L, ZCWPW1, ZKSCAN1, ZKSCAN5, ZMIZ2, ZNF107, ZNF117, ZNF138, ZNF273, ZNF3, ZNF394, ZNF479, ZNF655, ZNF679, ZNF680, ZNF713, ZNF716, ZNF727, ZNF735, ZNF736, ZNF789, ZNF804B, ZNF92, ZNHIT1, ZP3, ZPBP, ZSCAN21, ZSCAN25

Column: 41421_2024_742_MOESM2_ESM.xlsx-Supplenebtary_Table_2d-5q13_2
Genes (6): GTF2H2C, GTF2H2C_2, MARVELD2, OCLN, RAD17, TAF9

Column: 41421_2024_742_MOESM2_ESM.xlsx-Supplenebtary_Table_2d-11p15_5
Genes (5): ANO9, B4GALNT4, PKP3, PTDSS2, SIGIRR

Column: 41421_2024_742_MOESM2_ESM.xlsx-Supplenebtary_Table_2d-18q21_2
Genes (5): ELAC1, ME2, MEX3C, MRO, SMAD4

Column: 41421_2024_742_MOESM2_ESM.xlsx-Supplenebtary_Table_2d-18q23
Genes (7): ATP9B, CTDP1, GALR1, KCNG2, NFATC1, SALL3, SLC66A2

Column: 41421_2024_742_MOESM2_ESM.xlsx-Supplenebtary_Table_2d-16p13_3
Genes (13): CAPN15, DECR2, MCRIP2, METTL26, MRPL28, NHLRC4, NME4, PGAP6, PIGQ, PRR35, RAB11FIP3, RAB40C, WFIKKN1

Column: 41421_2024_742_MOESM2_ESM.xlsx-Supplenebtary_Table_2d-5q22_1
Genes (28): AP3S1, APC, ATG12, CAMK4, CCDC112, CDO1, DCP2, EPB41L4A, FEM1C, KCNN2, MAN2A1, MCC, NREP, PGGT1B, PJA2, REEP5, SLC25A46, SRP19, STARD4, TICAM2, TMED7, TMED7-TICAM2, TMEM232, TRIM36, TSLP, TSSK1B, WDR36, YTHDC2

Column: 41421_2024_742_MOESM2_ESM.xlsx-Supplenebtary_Table_2d-12q13_11
Genes (78): ADAMTS20, ADCY6, AMIGO2, ANO6, ANP32D, AQP2, AQP5, AQP6, ARF3, ARID2, ASB8, BCDIN3D, C1QL4, CACNB3, CCDC184, CCNT1, CNTN1, COL2A1, DBX2, DDN, DDX23, DHH, DNAJC22, DRC2, ENDOU, FAIM2, FAM186B, FKBP11, FMNL3, GXYLT1, H1-7, HDAC7, IRAK4, KANSL2, KCNH3, LALBA, LMBR1L, LYLDT1, MCRS1, NCKAP5L, NELL2, OR10AD1, OR8S1, PCED1B, PDZRN4, PFKM, PPHLN1, PRICKLE1, PRKAG1, PRPF40B, PRPH, PUS7L, RACGAP1, RAPGEF3, RHEBL1, RND1, RPAP3, SCAF11, SENP1, SLC38A1, SLC38A2, SLC38A4, SLC48A1, SPATS2, TMBIM6, TMEM106C, TMEM117, TROAP, TUBA1A, TUBA1B, TUBA1C, TWF1, VDR, WNT1, WNT10B, YAF2, ZCRB1, ZNF641

Column: 41421_2024_742_MOESM2_ESM.xlsx-Supplenebtary_Table_2d-17p13_3
Genes (13): INPP5K, MYO1C, PITPNA, PRPF8, RILP, RPA1, SCARF1, SERPINF1, SERPINF2, SLC43A2, SMYD4, TLCD2, WDR81

Column: 41421_2024_742_MOESM2_ESM.xlsx-Supplenebtary_Table_2d-6p25_3
Genes (6): DUSP22, EXOC2, FOXF2, FOXQ1, HUS1B, IRF4

Column: 41421_2024_742_MOESM2_ESM.xlsx-Supplenebtary_Table_2d-11q23_3
Genes (170): ABCG4, ACRV1, ANKK1, APOA1, APOA4, APOA5, APOC3, ARCN1, ARHGAP32, ARHGEF12, ATP5MG, BACE1, BARX2, BCL9L, BLID, BSX, BUD13, C11orf71, C1QTNF5, C2CD2L, CADM1, CBL, CCDC15, CD3D, CD3E, CD3G, CDON, CENATAC, CEP164, CHEK1, CLDN25, CLMP, CRTAM, CXCR5, DCPS, DDX25, DDX6, DPAGT1, DRC12, DRD2, DSCAML1, EI24, ESAM, ETS1, FEZ1, FLI1, FOXR1, FOXRED1, FXYD2, FXYD6, FXYD6-FXYD2, FYRD1, GRAMD1B, GRIK4, H2AX, HEPACAM, HEPN1, HINFP, HMBS, HSPA8, HTR3A, HTR3B, HYLS1, HYOU1, IFT46, IL10RA, JAML, JHY, KCNJ1, KCNJ5, KIRREL3, KMT2A, MCAM, MFRP, MPZL2, MPZL3, MSANTD2, NECTIN1, NHERF4, NLRX1, NNMT, NRGN, NXPE1, NXPE2, NXPE4, OAF, OR10G4, OR10G7, OR10G8, OR10G9, OR10S1, OR4D5, OR6M1, OR6T1, OR6X1, OR8A1, OR8B12, OR8B2, OR8B3, OR8B4, OR8B8, OR8D1, OR8D2, OR8D4, OR8G1, OR8G5, PAFAH1B2, PANX3, PATE1, PATE2, PATE3, PATE4, PCSK7, PHLDB1, PKNOX2, POU2F3, PUS3, RBM7, REXO2, RNF214, RNF26, ROBO3, ROBO4, RPS25, RPUSD4, SC5D, SCN2B, SCN3B, SCN4B, SIAE, SIDT2, SIK3, SIRAL1, SLC37A2, SLC37A4, SORL1, SPA17, SRPRA, ST3GAL4, STT3A, TAGLN, TBCEL, TECTA, THY1, TIRAP, TLCD5, TMEM218, TMEM225, TMEM25, TMPRSS13, TMPRSS4, TMPRSS5, TP53AIP1, TRAPPC4, TREH, TRIM29, TTC12, TTC36, UBASH3B, UBE4A, UPK2, USP2, USP28, VPS11, VSIG2, VWA5A, ZBTB16, ZNF202, ZPR1, ZW10
